Paper: PMC8140203
Source: Rummagene, which extracts columns of genes from supplementary tables. Genes are given as human symbols even where the study used another organism, and not in the table's order.

Column: DAD2-13-e12177-s001.docx-0-Nearest_gene_distance
Caption: methods for ADNI protocol for the diagnosis of NC, MCI, and dementia are in **Text S1**  Supporting Information  Click here for additional data file
Genes (32): BCKDK, GPR65, FAM47E, CTSB, RIT2, BIN3, INPP5F, ITIH1, SCN2A, GPNMB, SYT17, MAP4K4, BST1, PMVK, TMEM229B, SREBF1, GCH1, NDUFAF2, MAPT, LRRK2, ITPKB, MCCC1, ASH1L, TBC1D5, IP6K2, ITGA8, DLG2, SIPA1L2, TMEM175, CCDC62, RETREG3, SH3GL2
